Paper: PMC12227698
Gene lists read by software from the paper's tables and supplementary files (Rummagene). Names were converted to human gene symbols, whatever the organism studied; row order is not kept.

Column: 41598_2025_Article_10413.nxml-Table_1-Gene
Genes (6): CCDC80 PCOLCE2 NIBAN1 MAP1A PDGFRA CSPG4

Column: 41598_2025_Article_10413.nxml-Table_2-Gene_names
Genes (5): MAP1A CSPG4 CCND1 PDGFRA NIBAN1
